Paper: PMC5966700
Source: Rummagene, which extracts columns of genes from supplementary tables. Genes are given as human symbols even where the study used another organism, and not in the table's order.

Column: BMRI2018-9465383.nxml--Gene_name
Caption: extraction, qRT-PCR was performed as described previously [12]. The primer sequences are listed in **Table 1**  Primer sequence, fragment size, and annealing temperatureOCNBSPOPNALPDMP-1DSPPRunx-2ITGA1ITGA3ITGA5ITGA6ITGAVITGB1ITGB5β-Actin
Genes (12): IBSP, ITGA3, ITGA6, ITGA1, ITGB5, ITGB1, SPP1, DMP1, DSPP, ITGA5, BGLAP, ITGAV
